Paper: PMC8830420 (part 1 of 4)
Gene lists read by software from the paper's tables and supplementary files (Rummagene). Names were converted to human gene symbols, whatever the organism studied; row order is not kept.

Column: 41388_2021_2123_MOESM8_ESM.xlsx-Spreadsheet_1-Table_S7_List_of_primers_for_RT-qPCR
Caption: mean ± SD of three (n = 3) biological replicates. Primer list in Table **S7**  Table S7
Genes (10): ITGA7, IL31RA, GSE1, IRF8, ITGAM, ICAM1, GAPDH, LY86, ACTB, IFI16

Column: 41388_2021_2123_MOESM7_ESM.xlsx-Spreadsheet_2-Table_S6_Genes_negative_correlated_with_GSE1_expression_levels_in_TCGA_dataset_FDR_0_05
Caption: GSE1 (FDR < 0.05) in the AML-TCGA and Tyner et al. datasets, respectively (Table **S6**)  Table S6
Genes (2080): PFKFB4, CMIP, SNX27, CCL21, ZEB2, CAMK1, NMUR1, FPR2, NUCB1, CBR1, PLBD1, CORO2A, DDOST, TMEM167B, PGD, BST1, SCNM1, SPTSSA, TNFSF15, RARA, OSTF1, PTCRA, FOS, YPEL2, ADPRH, SIPA1L2, ODAD3, TP53INP2, CTSH, S100A8, GMFG, CENPW, SLC27A1, MOGAT3, FCGR1A, GPR85, TM4SF4, STXBP2, CNBD2, IKBIP, PNOC, DUSP6, GOLGA7, GAA, PLEKHN1, ITGB2, NPC2, HYPK, ARHGAP12, TENT4B, NIBAN2, PEAK3, PSMB3, TBX18, PRDM12, NUMB, EPB41L3, C2CD2L, KLF6, KCTD17, DUSP3, SYT17, HRH2, LGI2, JAZF1, LYST, MAP7D1, SLC2A8, GRK5, ENC1, KIF1C, PTPRH, ST6GALNAC2, JMJD6, RNF19B, ECM1, ATP2A2, NAAA, GPSM3, PHACTR3, PLA2G3, PAPLN, FTL, RNH1, ANXA2, VCAN, SMARCD3, KCNJ2, SAMHD1, GSS, SELENOT, RAB1A, ARSB, TAF10, MTX1, KRT23, RAC1, ATP6V1E1, EGLN2, GSTO1, COLGALT1, IFNGR2, RXRA, TNN, LRMDA, ZNF106, MID1IP1, NUBP1, HAL, IGSF1, CEBPD, EVI5, WASF2, RPS6KA4, TAF13, SLC43A2, TREX1, ALDH4A1, GAB2, CCL7, HDLBP, MICB, IQSEC2, FLT1, HLA-DQB2, SGMS2, PLCD1, TPPP3, RASSF4, DNAJC8, ZMYND15, S100A16, CLEC7A, RPN2, SEC24D, CSF1R, SURF4, SNAPC2, CALHM2, TRIM38, MTF1, SDCBP2, IFNGR1, FCER2, RPL39L, PIK3CD, POR, DACT3, NR4A1, HSPB1, PSCA, GPAT4, COX4I1, ABHD6, CYTIP, BTNL3, NAGK, NKAPL, BATF3, REEP5, CYTH1, OLAH, ZFAND5, TXNDC12, RNASET2, MSRB1, CELA1, CASP1, IL27RA, TMED7, MMP25, GRN, AP2A2, SDF2L1, KLK1, HSP90B1, IDI1, ABCC8, DDA1, LPIN3, RET, RAB11FIP1, FBXW5, MLX, ARPIN, ELOVL3, PRXL2C, UPP1, PDIA6, OR10P1, C3AR1, UQCRFS1, GOLGA5, PPP4C, NCF2, PDE4B, TM9SF2, KDELR2, TTC7A, SLC2A9, HSPA5, SERPINB10, KCNK6, SNX18, KLF11, VDR, CNPY3, GTF2A2, AIM2, RNASE2, GMPPB, PDYN, DUSP1, RHOA, ARID3A, APOBEC3A, LRRC25, LDHA, DNAJB5, PEPD, VLDLR, SPG21, LRRFIP1, ALDH3B2, AFDN, EDNRB, PPT1, USB1, MT1E, NLRP12, COPS9, NRBP1, SLC1A3, PLA2G15, PLK3, NDUFB1, SLC7A10, HSPA1A, SDC2, ABR, ACER3, PAG1, TDRD7, IRAG1, ZNF821, SEMA4A, MAN2B1, PTGIR, TMEM50A, TMA7, NR3C1, KCNE3, MYO7A, PPP1R15A, FKBP15, RELB, LY6D, SASH1, FAM20C, PSMD9, RHOB, ALDH2, TMEM176B, EIF3K, CYP1B1, UNC5A, FGD2, SIGLEC5, PSMA7, TANK, B4GALT1, FGL2, SDCBP, CHMP2A, THBD, GDI2, PDZRN3, TUBB6, SCN1B, SMPD1, APAF1, CPNE2, POU2F2, RBKS, TMED5, LRP3, SIDT2, UBE2D1, CHCHD10, HLA-E, FBXO6, PRSS12, SAP30, RGS19, CITED4, GGT1, CTSZ, CTSA, NINJ1, ADAMTSL4, ALOX5AP, OS9, FAM81A, GDPD5, HYOU1, NHSL2, STAB1, STX3, NUAK2, FIG4, DNAJC7, MS4A6A, ZNF697, FCN1, ST3GAL5, ADAMTS2, ADCY9, H4C6, NRP2, MAPKAPK2, TNFSF10, DMRT1, IGSF6, DERL2, PLPPR2, NADK, F13A1, RPS6KA1, ACP3, FBN2, FCGR2C, UNC93B1, P2RY13, PARK7, DRC12, RAB2A, DYNLT1, FCGR2A, RHBDD2, WDR1, COX6B1, SLC22A1, TFE3, RAB9A, FRMD3, IPCEF1, HADHA, ACTR2, KLHDC7B, MAFB, PDE6H, CEP55, SCAMP2, YPEL5, APOBR, PGLS, PFDN1, STAT2, ZNF366, ERP44, DENND1A, TMED2, RNASE6, ARSG, RNPEP, PSME2, SYN2, ARL4A, SGK1, PPP2CA, UBXN11, ALOX15B, MAD1L1, NOD2, ANO8, LGALS12, MYOF, SLAMF9, MAP3K3, NECTIN4, MT1H, HECW2, TSKS, EPN1, LILRB2, FGFR1, CKAP4, CYP2S1, RASL10A, RAP2C, TRPV4, MGAM, ALDH16A1, USP35, THBS4, UPK3A, HOMER3, PSAP, CABP7, PLPBP, TCN2, TMSB10, C3, KCMF1, TRIR, HABP4, CDC42BPB, ANXA11, RAB4B, MRPL53, LLPH, CCDC112, ZDHHC7, HIPK3, MXD3, TRNP1, PRDM7, EDF1, SETD7, PPARD, NOP10, GM2A, GK3, SDC4, YWHAZ, CLEC5A, TAGAP, LAMC3, PDZD7, CENPB, SSH2, CINP, MYBPH, IL4R, JUN, RYR1, HIGD1A, MT2A, ISL2, ACAA1, LRRC3B, SEC11A, CD300C, HES3, NDUFA6, IL23A, TRIM26, TADA3, BLOC1S1, SNTB2, HLA-DQB1, CLEC6A, BCL6, IGFBP4, OSCAR, SLC31A1, TK2, MAP1LC3A, SLC22A4, PLSCR3, MYLIP, SOAT1, ADM, DBI, ROPN1L, MGST3, TGFBR2, EPN2, FCAR, AKIRIN2, ILK, NACC2, PGAM1, IL10RA, GPR65, HMGB2, CACNB1, NAPA, TPMT, P2RX7, PRKAR2A, MOB3A, PPP1CC, KLHL8, COX5B, ADA2, ANKRD35, LRP1, RTF2, PRR13, DTNA, MICU1, RAB6A, CD302, CD300LB, KRT7, LAMP1, ATG7, CCDC149, SOWAHC, VSIG4, MAP4K4, TMIE, SLPI, PDSS1, PYCARD, ATL3, VPS37C, LMO4, MARCHF1, NDUFB9, GLTP, NDUFS6, CHCHD2, VPS29, KRTAP17-1, LRRK2, COX8A, KLHL30, TKT, SLC26A9, WLS, WARS1, RETN, OR4X2, ARHGAP26, NCKAP1L, RAB7A, KBTBD11, PRKCE, ASAH1, IFI27L2, CAPZA1, OOEP, TMEM89, CDC42EP1, RBX1, KIF16B, NOS3, KRT80, ACAT1, TLR8, AHNAK, DOCK10, DYSF, RTL8A, IQSEC1, PLD3, PPM1M, ITM2B, SFXN3, MAP3K6, PLA2G4D, PPFIBP2, SNX15, SARS1, BRI3, ANAPC15, STC2, TNFRSF10D, IRS2, GPNMB, RGMA, MYRF, KIF13B, ZBTB7A, FBP1, ZNG1B, ABCD1, CYB561D2, UBE2S, CRAT, BUD31, GABARAP, AURKAIP1, DGAT2, TNFRSF1B, CRIP3, GCA, RNF175, ACSL3, MTARC2, NECAB3, DES, HS3ST4, NDUFA2, HPSE, RRAS, EGR4, COQ2, PLA2G2D, ERP29, PLCD3, SLC36A1, ACTB, DHRS4, SFRP1, PER1, NFIL3, DAD1, IQGAP1, TBC1D8, PAX9, ANKS1B, HK3, SORT1, DAGLA, MAPK7, IL1RN, NR4A2, ADIPOR1, SLC35A4, CDC42EP4, KCTD6, FAM151B, RHBDF2, HFE, LGALS1, PADI1, PPP1R27, RXFP2, BAZ1A, MRPS6, TRPM4, ALOX5, ACVR1B, SCRG1, MOSPD3, ADGB, KCNK10, SELENON, TUBA1A, GSDMC, PLPPR4, TOR1AIP1, BBC3, PXK, CREB5, NDUFAB1, TBX3, NRBF2, CFP, HDHD5, NCF1, SPOCK1, SEL1L2, SLC35A1, CXCL16, WDFY3, SPTBN5, SMTN, OTUD1, YBX3, DPYSL2, SLC46A2, LILRA5, TLDC2, HSPA12B, STX1A, MYL12B, GNS, CYBA, VSTM1, FAM174A, CNDP2, TNF, CRYBG3, ADI1, CAPZA2, TBC1D2, SIRPA, SHC1, ZNF703, METTL9, SH3KBP1, ZNF385A, RGL1, DDX43, P2RY6, GPX1, SLC67A1, CHAT, REEP3, NDST1, NRGN, ASAP1, CAMTA2, RDH5, SYNGR2, SFT2D1, ZNF467, MTARC1, IL27, ACVRL1, ATP2B3, MGAT1, ADAM15, HTR7, XRCC4, IMPDH1, CLEC4D, FBXL5, PELI1, ARF6, CATSPER1, IRAK3, DAPP1, RAB39A, SLC6A12, ITGAL, TOLLIP, HOOK3, TRIM36, CUX2, CDC50A, PATE4, SEM1, GYG1, SLC11A1, MCL1, ADAM9, ACSL1, ATP6V1F, KIF12, MMP19, MVB12A, MCUB, H2AJ, DSG3, ZBTB7B, SYK, BMP4, DCPH1, RIPOR2, CAMTA1, GPI, DEF8, ACTR1A, GNAI2, PRDX1, RHOG, CSRP1, MT1F, RIN2, ARHGEF11, FZD2, RELL1, UBAC2, MYH9, CYB5R2, ATP5MC3, CRELD2, PCMT1, MIEN1, ZNG1A, COQ10B, IL17RA, ZFHX3, TCEA3, DNAJA2, RHOU, PRELID1, GASK1B, GUSB, GAS7, WDFY1, MAPK14, SAG, ITPK1, BCL7B, ELOB, TDRD9, MCAM, PSRC1, OAS1, ENTPD1, TMEM179B, CD151, NFKBIA, CYRIA, RAB5C, HS1BP3, TOM1, SERPINF1, EGLN1, MT1G, PRND, G6PD, FAS, GFI1, PLA2G7, HCAR3, PIMREG, PLCB3, ATP1B3, NWD1, MTCH1, SIGLEC11, GUCY2C, HORMAD1, OSTM1, TLR7, ARHGAP30, SLC1A4, CXCR2, AGT, PYM1, TXNL4A, ACSM4, RASL11A, NRP1, RAB31, CIMAP1B, LPCAT1, MALT1, FYB1, PARL, SMCO4, C5AR1, PDIA4, APOA2, PTPRJ, TMEM176A, ATP5PD, TREM1, CD1D, CORO1A, APBB2, C2, SETD3, ZBTB2, LILRA3, NAMPT, DCANP1, CHST15, ABLIM3, CEBPE, TKTL2, CDKN1A, PECAM1, UBC, ATP6V1D, WAS, BZW1, PRKCB, RAB17, ARCN1, RNF166, CHMP4B, MLKL, TACC2, EMP3, NEUROG3, MSRA, DGKD, SLC35D2, TMEM169, HLA-DQA1, RASGEF1B, CARS1, SYNE3, CCL20, PDPN, RPS19BP1, CCNQ, TEX2, APH1A, HMOX1, OASL, CSGALNACT2, CHRNE, S100A4, SNX9, RCBTB2, CREB3L1, CD68, MRPS15, GSDME, DNAJC3, MAFF, WNT5B, MAPRE1, ISCU, RRP12, SGTB, ABHD12, SVBP, HS3ST3A1, FXYD1, APLP2, POTEF, FUOM, JPT1, NUDT16, CD300E, CD209, QSOX1, TNFSF12, CARD16, DAZAP2, POPDC1, RBPJ, ANKFY1, PLB1, ETV2, IGFLR1, IL10RB, NDST2, CXCR4, HEATR3, PADI2, NUDT19, HMHB1, MAP1LC3B, SRD5A1, PHAF1, PSMC4, IER3, MAPK3, TMEM126A, DEGS1, CTDSP1, PPP2R3C, PLEKHB2, TMED10, SIRPB1, SYTL3, SGSH, ARHGDIA, CTSS, TIGAR, ARHGEF10L, BCL2L11, SLC35E1, LST1, PLOD1, MTMR11, VIPR1, RP2, ARPC5, SNF8, OST4, SLC37A2, GHITM, SERPINB9, MYD88, PRNP, NETO2, CD276, SLC25A44, FOSL2, AGO4, PPIB, NPTN, CLIC1, LAP3, IRAK2, PTPN18, EMILIN2, MRPL33, S100A9, NEK3, EPHB2, ST14, BNIP2, SEMA6B, TRAPPC5, MYO15A, CSTB, GSN, MAST3, ULBP2, TEDC1, NSF, ATG101, CORO7, SLC25A3, CD74, TNNT1, TIPE2, CPE, CACNA2D4, DNAJC5, PPP1R14A, NFKB2, CARD14, GRPEL1, ETF1, SLC26A6, SELENOK, OCEL1, PLA1A, SAMD4A, PTAFR, NAA20, ALDH1A2, POP4, EFEMP2, HNMT, ADGRD1, RAP1A, TNFAIP3, TMEM50B, SLC35F6, SLC24A4, CLEC4A, DNER, SHANK1, HLA-C, PELI3, RGS10, LILRB1, DNAJC5B, CRTAP, ZFP36L1, LILRA1, YWHAH, HP, KCNK13, CD300LD, GPIHBP1, CRMP1, DYNLT4, LYZ, PKM, SEC61G, EFHD2, MVP, NDUFB3, ZDHHC12, TNFSF12-TNFSF13, MARCHF11, EVI2B, EMILIN1, FAR1, PRLR, CAPG, MYO1E, GCH1, MYO1C, TMEM258, CLEC4G, EBI3, MEI1, ITGA7, SULT1B1, PPP1R13B, SSR2, GDPD4, SAT2, CD36, RLN3, GLB1, OR52K1, PLEKHG2, HCLS1, BNIP1, MGMT, CD163L1, EMC10, MYL12A, CD180, TADA2B, OTULINL, RASGRP4, EHD4, PDCL3, GIMAP8, BTG1, COA6, CRYBG1, NSFL1C, GRB2, CAMP, CSTA, RNF7, HK1, SH3BP5, MEGF9, SLC2A3, NEU1, ANKRD22, WIPI1, CTSV, GABBR1, CGAS, TPRG1, MTMR6, SSR4, TMEM71, ASS1, TICAM2, TLE1, RAB11FIP5, QKI, SRP19, METRNL, PTPN12, DTX2, FRAT2, FDX1, CAPN2, HVCN1, SERPINB2, HLX, HTATIP2, DOK1, ARAP3, QPCT, TSPAN14, CTSL, GSR, CEBPB, TPI1, SUCLG2, SHKBP1, KLHL2, PSMB6, TBL1X, GRINA, SEMA4B, RELL2, RTL8C, NAA60, THEMIS2, SECTM1, TRIB3, SNX6, MS4A14, CR1, SIGLEC9, SNAI1, ARPC1B, HDAC4, CD86, TBC1D9, FUCA2, FAM32A, EXT1, TIFAB, ALDH3A2, PITPNM1, AGTRAP, POLD4, YWHAB, PDE2A, MT1A, KCNC3, SCN4B, SURF1, KCNMB1, HDDC2, LPAR6, NFKBIZ, LYN, LILRA2, DLEU7, PLOD3, AP2A1, COX14, TMED9, PIK3AP1, PLEKHF2, NDUFB2, P4HA2, HLA-DRB1, AK4, TIMP1, SEC61B, RAB11A, GNPDA1, NDUFA12, PECR, IER5, LILRA6, NFAM1, ANKRD34B, PYGB, PLIN3, DIAPH1, PLD2, BEAN1, SCP2, TREM2, MRPL34, KIF17, PRKCA, ELOC, RAB29, SMTNL2, HSPA6, SH3TC1, ZBED11, CLTCL1, MYBPHL, AOAH, CDH22, TVP23A, ATP5PB, LGALS3, PAK1, ATP6V1G1, ST8SIA4, SLC28A3, SRGN, ELMO2, DESI1, CD4, MYADM, PNPLA8, CALM1, TNFRSF10C, SPPL2A, OSBPL11, ADAMTS4, SCPEP1, SLC47A1, KDM7A, NLRC4, DAP, GNB2, COL4A2, PSTPIP1, RNASE3, CPAMD8, DTX4, UBE2E2, OR52K2, FFAR3, STX5, JOSD2, USH1G, ATP5F1E, TSNAX, ROGDI, ZMPSTE24, VSIR, ARF1, HYLS1, PRRG4, SLC51B, CLEC10A, FRAT1, PPP1CA, USP3, PSMB1, CAST, CIAO2A, MYL6, NMNAT2, ID2, COPE, FLNA, MPP3, SELENOW, MS4A4A, MYDGF, ARL8B, ZMAT5, FKBP2, CRK, KCTD12, PFN1, CCIN, MT1X, ARPC3, PSMB8, SPRYD3, MAD2L2, CD93, HCK, ABI3, AZU1, LOXL3, CHMP4A, CCPG1, CTSK, MNDA, ME1, OLFML2A, DBNL, DACH1, CCDC107, POMP, EIF2S2, WSB2, BSND, ST3GAL6, TIPE3, LASP1, MRAS, TMEM243, LOXHD1, LDHAL6B, UQCR10, PMEPA1, SH2B2, IGF2R, MTMR14, SIRPD, TAMALIN, SPI1, DENND10, HLA-G, NECAP2, SERINC2, RTN4, CLTB, TSPO, CTSB, GPR143, TRAPPC2L, CAPN3, INPP5J, PANK2, CCDC170, AP1M1, NTNG1, SLC9A1, CLEC1A, FXYD2, EAF1, DPYSL5, PLA2G2F, RAB18, SRSF9, BTNL8, ENY2, GLT1D1, LETM2, MFSD1, ARHGAP1, CCL3, SLC39A1, CCDC50, CIB1, SLC7A7, CYSTM1, CAPNS1, COMMD8, DEDD2, SYAP1, MSN, TMEM120A, SOWAHD, PDXK, PC, CD58, TIMM17A, PPP1R7, SLC35B1, TFF2, DECR1, CLTA, TOB1, SEPTIN10, CD55, BASP1, CELSR3, IRF8, RTL8B, TXNDC17, LACTB, AKAP13, GJD3, NBL1, LONRF3, HECA, S100A6, SLC15A3, CES1, DRAM1, KCNE5, NXT2, APCDD1, NHS, IFI30, FCER1G, ZFP36, EIF1, CHMP3, ARSA, LAPTM5, WNT9B, ZSCAN10, YIPF5, MSLN, CDC42EP3, GRAMD1B, CD200R1, TRIM8, CLDN23, RFLNB, PFKFB3, RBM47, GLG1, SERTAD1, MCMBP, JTB, TPP1, RNF11, FAM107B, RASSF3, PSMA2, ARPC5L, SLC27A3, SORCS2, SERP1, SUN2, GALK1, CPPED1, COMMD9, SLC31A2, ARHGAP24, ARHGAP31, CMTM6, LRRC59, MYO1F, SERPINA1, OTOA, SLC25A24, THBS2, GMIP, TMEM165, COX7B, RAB5IF, PLEKHO2, MBD2, TMEM38A, NEDD9, CD70, ARRB2, BLOC1S2, TRIM72, PID1, NLRP1, FCGRT, PSMD13, ATXN1, RHOC, ATP6V1B2, FAM131B, SERTAD3, COPZ2, TSC22D3, PI4K2A, SUPT4H1, TMBIM6, SRA1, ACTG1, AGTPBP1, ASL, PTPRU, SAMSN1, SHISA5, NEDD8, GAPDH, LILRB3, COX7A2, ECHDC1, FLOT1, PIK3R2, ITGAM, UBL5, RNASEK, DOK2, AP1B1, PPP1R9B, CRISPLD2, FEZ1, HLA-DRA, PPP1R14C, TPM3, PLIN5, ZNF438, JUNB, NTAN1, SLITRK4, SLC22A15, BRK1, PPARG, PLEKHG3, MICAL1, TMEM167A, S100P, CCL24, GNG11, BAG3, KLK4, CDKN2D, ANXA5, NDUFA1, SYCE3, CYB5R1, PCGF1, AGPAT2, SLC26A11, CNTD1, TGFBI, S100A5, ACOT9, ATOH8, CLN6, CXCR1, LTA4H, CTDNEP1, CD63, ABCC3, SMAP2, RPN1, RNF181, CYRIB, ITPRIP, SIRPB2, FAM114A1, HIGD2A, EZR, LRPAP1, UQCR11, M1AP, NPL, SMPDL3A, HPD, ZCCHC24, S100A12, TNFSF13, KLF9, POLE4, SEC23B, ARHGDIB, CX3CR1, SORBS3, RNASE4, CPQ, NHERF2, MARVELD1, CDKN2C, SNAPC5, ATP5MF, COPA, ADAP1, PLP2, RBP7, SCIMP, UBE2J1, B4GALT5, SDHB, ANKRD13D, PRRX2, AP1S1, SCGB1A1, ARF5, ANG, CAVIN3, AP3S1, EMILIN3, LCP1, RGCC, ATP6V1C2, ATRAID, PPP1R11, HLA-DRB5, PTPRE, ALDOA, ALDH9A1, GPRIN1, NLRP3, SIMC1, SIGLEC7, SULF2, ATP6V0C, UBE2A, VDAC3, CAMSAP2, LYAR, ZAR1L, CD14, RABGGTA, SLC25A5, RNF130, PDZD11, TUBA4A, TLR4, SAR1B, SLC38A12, TIMP2, CYBB, P4HB, LAMTOR2, VAMP3, RPS6KL1, TPD52L2, ITIH1, PTGS2, SIGLEC1, CTNNA1, TRAPPC1, MMP17, COPG1, LILRB4, NAIP, MRPL44, TTC13, AP2S1, S100A11, PRKACA, HELZ2, ADGRA2, CAMKK1, SHROOM1, VHL, RHEB, TSHZ3, FKBP1A, FUCA1, AP1S2, PDE4A, SH2B3, AGXT, GUK1, ELANE, CCR1, MICAL2, SRGAP2, SUB1, RGS2, PDIA3, KIF26B, JAML, YBX1, PTPRO, FXYD6, HLA-B, DNAAF9, RNASE1, VAV2, TBC1D12, PITPNC1, EPS8, TMEM121B, SNX30, LMAN2, CPM, SNX22, ATP6V0E1, MYCL, TLR2, GRK2, LAMTOR4, KCTD21, ASIC1, SRXN1, TPK1, S1PR3, DCTN3, LRG1, UBE2NL, FPR1, IL31RA, CFAP184, ITGB1BP1, COPZ1, CMTM7, SNX24, CUEDC1, MDFIC, ESRRA, GPR88, LIPA, BST2, SDHD, STARD8, ATP11A, PUDP, PDHB, TMT1B, BCL6B, H2AZ1, ZFAND2A, KCNJ11, BPI, EVI2A, PLAAT3, SLC36A4, TP53I11, SLC22A7, TMEM132A, TMBIM4, PTGFRN, SELENOF, ATG3, RAB32, GNG10, PTX3, DHRS7, DGKH, FLVCR2, ATP6V0D1, HRC, ASPHD2, CAMK2D, CD48, CACFD1, PILRA, ATP5MK, B2M, UGDH, BEST1, FGD4, LY86, STX2, SPA17, RCN3, OGDH, A3GALT2, VTI1B, AFAP1, ATRN, RAB43, TYROBP, MKNK1, CKM, CACNG6, AGPAT3, MIF4GD, EGR2, FCRLB, TIMP4, FFAR2, CORO1C, PCBP1, ANXA6, SAT1, MAB21L3, FFAR4, TRIB1, ASGR2, PITPNA, GAS2L1, SNX11, PCK2, SLC26A8, RNF149, PAPSS2, CCDC69, OR13H1, ACTR3, ARTN, YKT6, POLR2L, MILR1, SLC12A9, PNPLA1, CD53, NANS, MRPL14, MS4A7, TMEM9B, VMP1, GLRX, STX12, NUS1, MTO1, VSIG2, ZNF524, SLC71A2, MIIP, CFL1, ESAM, UAP1L1, REEP4, GDE1, AGAP3, PLAUR, RIN1, CLEC4E, DGKG, STX11, HRH1, PRDX3, KLF4, SMIM14, EPHB3, UNC119, FGR, TBC1D1, JDP2, CDK2AP2, KCNQ1, FCGR2B, CST3, TRAFD1, PLA2G2C, MTSS1, S100A10, PHYH, CCR2, CDC42, GIMAP4, TNFSF8, DLGAP3, MOB3C, LGALS2, TMEM63B, GNG5, LRRC74A, ARPC2, TYMP, RASSF2, HCCS, FSCN3, LAMB3, GPR84, SLC66A3, POLR2J, TMEM170B, P2RX4, CDC42SE1, ECHDC3, MAP2K1, BRMS1, SLC17A5, CNEP1R1, CRACDL, LIPN, LILRB5, EGR3, ALDH3B1, UQCRC1, ATP6AP2, STX10, MPEG1, SPCS1, BLVRA, PLEC, CECR2, ZNF503, MFSD2A, HLA-A, PCED1B, GNAI3, RCAN1, CYP19A1, CLEC11A, HCST, PLVAP, GPBAR1, VASP, NDUFB10, AQP9, SH3BGRL3, SLC8A1, DLG4, TMEM127, ASGR1, UBAP1, GLMP, RPL26L1, SNCG, NKIRAS2, CALM3, MARCO, CLSTN2, C5AR2, RPGRIP1, DNAJC25-GNG10, LRRC8C, PMM1, GPN3, VIM, SYPL2, AMIGO2, SBDS, TNFSF9, ADAM10, ETHE1, TMEM150B, AZI2, MSR1, CFB, PTK2, SATB2, PEA15, PSMA6, SLC30A1, IFT20, SALL3, CNIH4, OGFR, EMC7, TINF2, EEIG2, PDK4, ARF4, BSG, TXNDC2, MAN1C1, GBA1, MYO10, RAB24, PENK, CSF3R, TLNRD1, LY96, GMPPA, HBEGF, EIF4E2, ZNF516, ATP5MJ, FOLR2, HSPB6, MCTP1, RILPL2, NID1, TFEB, GGA2, ZBTB47, TMT1A, TIMM8B, RNF135, CDKN2B, SIGLEC16, CFD, COTL1, TRPV2, SNN, HCAR2, UPB1, C1QA, PTP4A1, MYF6, ARL6IP1, PHLDA2, IL22RA2, SIGLEC14, TAGLN, OAZ1, ADAP2, DPM1, CHP1, CD163, GNB1, RRP36, COX6A1, PAGR1, INSR, TMEM39A, SESN2, KCNE1, RAP2B, COL8A2, RAB27A, PAOX, SLCO3A1, TXNIP, SCO2, GLIPR1, MTHFD2, PIK3R5, TM6SF1, PPP1R18, MEFV, ATF5, NAGPA, ALS2CL, SLC2A6, CALML4, GADD45B, HLA-DMB, ANAPC11, RAB33B, SNX25, FTH1, IL13RA1, LIPM, ARPC4, PRADC1, STS, F8, NAGA, BTNL9, MPV17L2, RAB1B, HERPUD1, STAC3, HEBP2, MMP14, ATP6V0B, VEGFA, TASL, GIMAP1, IL21R, SIRT2, FOLR3, PRCP, ERP27, CAP1, ARC, SLC66A1, ARHGAP29, CAPZB, PDLIM4, TBC1D24, ATP5PO, CDK5, KIAA0930, GPR153, DCHS1, ACYP2, SQOR, LDLR, SIAE, MCEMP1, PSMC3IP, GABARAPL1, TLR5, B3GALT4, DNAJB11, CYCS, CPEB3, MAP3K1, MXRA7, RCVRN, LMNA, FAM50A, TMEM151A, MTA3, SERF2, PLAC8, SERPINB8, SEPTIN12, TGOLN2, H4C13, PSMD4, CCR5, SNX17, STK17B, TRERF1, SELENOS, BECN1, METRN, HSPB7, MS4A6E, RBP4, ACTN2, CACNA2D3, CDA, PATE3, ACSS2, HEXB, PSENEN, FST, MANF, ZYX, BCL10, P2RY2, CD101, ARSF, SSR3, GLIPR2, CATIP, OGFRL1, GLUD1, AMDHD1, IL1R2, LILRA4, SDC3, EFR3A, UBTD1, NECAB2, MICOS10, CAB39, PFDN5, SLC4A11, LTBR, SNX2, OR9A4, USP4, TNFSF13B, CYB561A3

Column: 41388_2021_2123_MOESM6_ESM.xlsx-Spreadsheet_1-Unnamed_20
Caption: by GSE1 only in DMSO condition” and “GSE1- bound regions only upon MC2580” (Table **S5**)  Table S5
Genes (1110): FGFR1OP2, ZNF541, SLC25A24, ZC3H4, CCL24, RASA3, SELP, EPS8L3, CCDC63, NOP14, AFAP1, CDHR3, LIG1, KRT7, RIC1, GRHL3, TACC3, CD320, RLF, LPAR5, GTSF1, HOXD10, COL4A1, CUX1, ANGPTL6, TAF1L, KEAP1, SSBP4, TGM3, TPTE, CNIH3, CALM3, AK3, ZNF560, LIMK1, SIN3B, MAMSTR, CAMK2A, NTN5, SEC14L2, OR7D2, UBTD1, CNTFR, UBE2H, MXD4, VASP, ACTL9, CRACDL, CHP2, SLFN5, KMT2C, P2RX7, UNC13B, CYTIP, MPDZ, PDE6B, SIK3, RSPH6A, STRN4, PARP8, RNF212, CFAP410, ZNF268, STX1A, INTS1, ACER2, PTPRN2, SLC38A12, FGF21, SF1, BBC3, AMZ1, NDUFV1, CDC42EP3, TBC1D3B, IGFL1, FAM193A, INPP5A, PTHLH, SND1, CAMK2B, MEGF6, ADORA2A, IRF4, LDLRAD3, TTC39B, FRG2B, SNAPC3, CCDC126, ELSPBP1, CTIF, BPI, AEBP2, FOSL2, CCDC86, GLI3, ELOVL6, SLC35G3, CIST1, TRIP13, UNCX, IMPDH1, HACD4, OR7A5, FAR2, AP2S1, MANSC4, OAT, MARCHF2, GNA12, TM7SF3, SSTR4, FGL1, CARD11, LRCH4, ZMIZ1, EZH2, PHF24, FAM216A, CWH43, SASH1, LGALS12, KCNJ8, ADIPOQ, CCDC8, PRDM1, DNAH10, ADAMTS10, RHOH, RRAGA, SUGP2, FAM53A, MRPS24, MUC20, SLCO4C1, AURKAIP1, ANKRD18B, LFNG, PIGX, ARID3C, PON1, SLC24A2, ZNF559-ZNF177, ARPC1B, TTC7B, ITPR2, DAB2IP, IZUMO2, NEURL1, FOXB1, SLC37A3, TESC, PLCG1, NDUFB6, GTF2I, COX19, PPP1R35, FASTKD4, PLA2G4C, SNAI2, PIK3C2G, PCYT1A, S1PR5, EMILIN1, DAPK2, INO80D, RBMS1, RPS9, NKX1-1, KCNMA1, ZFPM1, SOD3, MVK, CACNG6, WDR86, ADAMTSL1, RRAS2, SPINT4, KCTD10, PYGM, DNAJB12, ALDH2, ZNF846, RIGI, BAG1, EHD2, CACNA2D4, JAK2, RADIL, ERMP1, MYO1F, ZNF266, CCDC91, MEF2A, DOK7, MYO7A, ERG, MPLKIP, SUFU, NCOR2, CFAP99, CCL4, C5AR1, MLANA, CTBP1, NAA40, ANHX, AQP7, IRF5, MPRIP, CD72, GPER1, PRDM11, HIF3A, TPO, POTEA, RLN1, EXOC3, ACO1, GSE1, SORBS1, DDC, GLRX3, NPAS1, SOX5, CCM2, THBS1, RCOR1, SAE1, RNF216, PRKCD, BBS9, GSR, RPH3A, TBC1D19, TP73, PYROXD1, DNAI7, CCDC33, MTHFD2, ZFYVE28, SMU1, SRSF7, SLC49A3, ZNF114, TMEM215, HTRA3, PPFIBP1, FBXL12, GALT, KIF24, USP20, CPNE9, METTL9, DNAJC5B, PIGO, KSR2, LYST, CSK, KDM4C, DENND4C, GIT2, HECTD4, SAXO1, POLN, SELENOW, SNRPB2, ZNF559, IKZF3, EQTN, NOL6, TNS3, RCL1, ANPEP, SPATA31G1, SAP30BP, HTT, ETNK1, BRD2, OR7D4, NOL4L, MUC16, RXRA, AMPH, HELZ2, SH2B3, RASSF1, ZGLP1, IFNLR1, EHD1, TNRC18, LOC730098, FOXA3, RECQL, CHLSN, OR7G1, ZNF561, MUC12, DRD4, TMEM160, OXER1, LRMDA, KAZN, DMAC1, LCP2, TMTC2, PGLYRP1, MSL2, PIEZO1, UBE2R2, POLE, SULT2B1, CBX3, SMARCD3, ASGR2, CXXC5, BICRA, SLC17A9, SLC25A42, GRTP1, BCAT1, SCARB1, SORCS2, SYNJ2, KDELR1, CYP4F8, SLC13A2, LMNTD1, CCDC102A, CDK5RAP2, AP1M2, C9orf72, CCL25, SERPINE1, IPPK, CYP4F3, SIAE, MUC3A, CDC123, TMPRSS4, HCN1, ETFRF1, PSTPIP1, SERTAD2, WFS1, TNFRSF1A, RTN4R, PHACTR3, AQP3, IFNA5, DMRT1, KLF13, IMPDH2, ABLIM2, CLEC18B, SPATA31F1, PRRT4, TNIP2, PLIN2, TMEM270, HS6ST1, USP54, LHPP, SLCO1A2, LRP6, CPNE5, SLC44A2, RFC2, CMBL, NOC4L, KCNJ14, RLN2, OR2Z1, PITPNM2, COL23A1, TTYH3, OLIG1, ATP5MC3, CRACR2A, NKX2-2, ZNF558, AP1S2, SPX, CMKLR1, TAC4, RCC1L, CSNK2A3, PLCG2, ZFHX3, PPCDC, KDM7A, ST3GAL2, FKBP5, MEPCE, CHRNA9, SHANK2, ZSCAN25, GIMAP8, EPHB4, F11R, TPCN1, GBF1, OR7A17, HIPK2, TPD52L3, OR7G3, MRAS, RIN3, TOGARAM2, COPZ1, HAUS6, THRAP3, SLCO1C1, DNAJA1, RASGRP2, DNAI1, FBN3, UBAP2, ITGB2, VLDLR, KPTN, MMEL1, ENPP3, RGS9, SLX9, GABRR2, ICOS, SIGMAR1, AGTPBP1, VSIR, PHAF1, GNAQ, SRCIN1, SPAG4, NT5DC4, GIGYF1, PUM3, TYRP1, AP1M1, FGD3, OR1M1, BRAT1, FOXL1, PSMD9, ZNF248, ADRB2, VGF, ASCC3, MAP2K7, OSBPL5, TMEM119, CCDC88B, MEX3C, HES1, NANOS2, BLM, MAML2, COL4A2, EDN3, TXNRD1, HNRNPU, SLC43A3, GLIS3, ATG4D, CFAP251, PPFIA1, ZNF121, ZNF732, CCN4, DNAJB2, CARNS1, BAHCC1, FOXN2, DUSP2, ADGRA1, ROCK1, IL13, ZNF177, GRWD1, FBXW8, FZD1, C2CD5, MLLT3, ATP6V0A4, DCAF12, QTRT1, DGKG, TRAPPC5, RHOB, PLGRKT, SPATA2, CHFR, PPP1CC, FGFRL1, BACH2, TADA3, PSIP1, PNRC2, ARL6IP4, STK32C, DAGLA, USP39, PDE4A, NOVA2, ABCA13, SLC41A2, RBM19, RIPOR2, KRT79, NDUFA7, CLN3, MYL2, KRT78, IRF2BP1, ZNF317, KCNG4, SH3BP2, GALNT9, ABCB9, UBAP1, CLEC2L, HERPUD2, EPS15L1, SMCO2, SFSWAP, OGDH, KMT2A, ULK1, KASH5, RGS12, CAPNS2, JAKMIP2, HPS3, PPP5C, RASSF8, MYORG, CCDC171, ROGDI, NAPA, TPST1, IQSEC3, UBE3C, RPP25L, ANGPTL4, ANKIB1, TP53TG3, GNB2, PTGIR, CDK2AP1, SSR3, ALDH3A2, RIMBP2, OR7A10, MUC4, NCAPG2, PPIF, CABP5, HLX, MBD3L1, LMTK3, SLCO1B1, CLIP2, DACT3, NRBF2, ACTB, LIPA, IQSEC1, ANLN, SYT12, S1PR2, INSL6, CEP19, FPR1, CORO1C, MTRFR, SPON2, ACADS, ORAI2, LOC102723475, LOC102724159, ADAM22, RPS6KA1, XXYLT1, RGS19, PLPP6, GPNMB, ZNF25, MEF2D, KLHL29, FKRP, UBC, PWWP2B, NFIB, STIM2, ST3GAL5, ELFN1, SSPN, SLC29A2, ESYT1, CDT1, IL11RA, KANSL1, KLHL42, CRPPA, PRKD2, FGFR3, GHRHR, CERS4, BNC2, RNF166, LETM1, EIF3G, LDHB, SLC6A5, WNT10B, TPRG1, HMGB1, ALOX5AP, SH3TC1, BTRC, CCT5, CXCL9, RAB37, FDX1, NAA11, CNTLN, PTK7, SH3GL2, ADRA2C, FTH1, SIGLEC6, RBM47, CHST12, LPCAT1, CTCFL, LAMTOR1, TUG1, RAMP3, MAEA, CYP51A1, BCL2L11, FBRSL1, COL26A1, PDGFRB, ERV3-1, NUDT2, DLX2, POP7, B3GNT7, PLCZ1, PTPRD, KANK1, GIMAP5, C12orf71, GRIFIN, LIMS1, OVCH1, CHMP5, FLNA, STX3, INMT, RFC1, LAT, LAMB4, TMEM181, ZNF341, POR, DNMT3B, SLC22A15, NCK2, BRD1, CLMN, TBL2, RAB24, ZNF699, RNF34, ANTXRL, CRX, ACVRL1, ZFP36L2, LYL1, PIN1, DNM2, UBASH3B, VAC14, TBC1D14, DHX34, MSI1, TAGLN2, LHX2, NBPF1, WASL, ZSWIM9, RANBP6, ZNF664, CD84, SETD7, HNRNPM, ZP3, TBC1D8, CCDC61, MTUS2, MTHFD1L, MLC1, CUX2, WNT3, LAMA4, NAE1, TPPP, DEFB115, MRPS35, KANK3, SYMPK, PTMA, PNMA8B, FZD5, SPMIP6, SLC25A37, ABTB3, KDM2B, PLPP1, TBXAS1, FMNL3, RPS6, NYAP1, MSI2, UBL5, SEPTIN7, PRSS3, KRAS, CTR9, MUC19, NNT, MOB3B, TNR, PREX1, SIRPA, PDE3A, IGFL4, TGFA, ADD3, ELMO1, CAMKK2, AGAP3, ELK3, ZPBP, EXD3, CCR3, EMB, POLR1F, DAAM1, INAFM1, LOC389831, TMPRSS13, KCNV2, AMN, MELTF, OR7G2, COL6A3, RASA4, CMC1, VKORC1L1, GRAP2, SLC1A5, DMWD, CMAS, CCL21, IGSF10, GPR146, ACTN1, NFX1, ABCC9, ZC3H12D, VIPR2, LTBP2, H6PD, TESK1, NME8, SATB2, FAM120B, MCEMP1, CCL19, C5AR2, BAIAP2, SLCO1B3, CHST2, APTX, RHEX, TTLL9, CPLX1, PDCD1LG2, COL10A1, ZNF716, CD96, PRKAR1B, ZDHHC21, MYL10, ZNF426, KDM2A, SULT2A1, SLC1A6, TZMP1, BCL2, DNMT1, PRNP, AGFG2, CST7, PPARGC1B, MORN3, MICALL2, CLIC1, DCTN3, ACO2, SLC1A1, CYP17A1, SPATA31F3, TMEM129, MAP1LC3B2, CCZ1B, VWA7, GAK, RABGGTA, ADD1, SPRY3, ANKRD55, ANKRD33B, FSCN1, BCL7B, TPRX1, MYO1G, CEBPE, IFT74, TMTC1, NOD1, NTRK1, MEIS3, IQCE, GLDC, COL5A3, CHST11, UHRF2, SLC20A1, DBP, RHOT1, PIWIL4, CEACAM16, BSPH1, ESYT2, EFNB2, NUAK1, AKAP13, NUDCD3, FOCAD, MED21, KRI1, IL33, IGFL2, MMP17, WASHC3, MOB3A, INSL4, DMRT2, GPRIN2, TRPV2, AZU1, VCP, P2RX4, AOAH, SDE2, TEK, MED17, TRIM71, PTPN23, VPS33A, NOL10, CFDP1, SLC2A12, ZBTB16, ARHGAP22, TMEM242, RFX3, CCDC146, TIMM44, SRPK2, HCAR2, RAB3GAP1, IGFBP2, SMAD2, SHFL, ZNF414, IGF2BP3, ETV7, CDC37, CLEC5A, PLEKHA5, DMRT3, ADAM11, DRAM1, CBFA2T3, CEP72, KAZALD1, FANCG, PVALB, KCP, DDX54, IRAG2, BCL7A, GAS7, LINGO2, NOP53, LMO2, PXN, C7orf25, TMEM132B, ZNF33A, LRRC37A, ENDOU, PRDX3, MBP, CMIP, SLC44A1, CTSC, PPARD, IZUMO1R, CRTC3, ILF3, CD300A, FNDC3B, MAP3K14, LCORL, STK10, ACTL7B, DUSP22, INPP4A, TRIM56, SPINK4, STARD10, ACSF3, CTTN, MLEC, GNG8, PSMG3, AGTRAP, LASP1, KIAA0319L, GCN1, PRIMPOL, SMIM30, CER1, CEP43, FAHD2B, EIF3B, ATOSB, SELPLG, LRWD1, IGFL3, TMEM170B, OLFM2, MED13L, GTPBP6, ZNF562, STOML2, CCDC136, TM9SF4, ARHGAP35, INTS13, TRPV4, DAGLB, SLFN12L, RBPJ, ELOVL3, TBC1D2B, PARP12, RAB20, GLIS1, ENHO, ETS1, PLAU, S1PR3, HVCN1, DUSP6, SEPTIN10, SLC29A4, DHCR24, CHST13, SLC38A1, GPR55, BRD10, SYT6, SPRY2, HDAC4, FREM1, LONRF3, SOSTDC1, RUSC2, ZBP1, MYH9, LOC102723713, PLEK, CCDC9, STK38L, TMEM120B, MLXIP, DSCAML1, BHLHE41, PIK3CB, FXYD2, RITA1, TBC1D3D, CHD6, ALDH3B1, CDC37L1, DYSF, MYPOP, CCDC12, SLC12A7, IKZF1, DYNC2I1, FAM161A, FARP1, DGKQ, MYO1B, C17orf67, ODAD1, FUT1, SOCS2, MED28, CYCS, SH3RF2, DOCK8, RNF4, NOLC1, BMAL2, EPHA1, ANK1, ANKRD30A, SMARCA2, C20orf204, GLG1, UPB1, CAPZA3, TFDP2, OR7C2, GATA5, DHRS9, OR7E24, CIMIP2B, MCM7, NRCAM, RBM28, ALOX5, CHPT1, PNMA8A, ARHGEF18, ERN1, SSC4D, MICAL1, CCND3, PGBD2, N4BP2L1, HIP1, ST8SIA1, MAD1L1, TASP1, DUX4, REP15, ADGRE2, CCL27, GMDS, CDK15, TYK2, SCG2, SETD1B, CD200, KRT3, PRMT2IP, PDE4D, ADRB1, GCK, APOBEC1, NOXRED1, SLC8B1, CSTPP1, SLC8A2, AKAP1, GYS2, CD274, CYTH3, DNAJB5, ETV1, RDH8, CARD8, SHISAL2A, ELN, NEK6, PSAP, PDE1C, TYW1, ADCY3, BASP1, CSF2RA, NPAS4, PTPRE, HDAC9, UBL3, MEX3B, SPAG9, CLEC4E, ACOX3, CYP26B1
